Paper: PMC6754404
Gene lists read by software from the paper's tables and supplementary files (Rummagene). Names were converted to human gene symbols, whatever the organism studied; row order is not kept.

Column: 41467_2019_12295_MOESM4_ESM.xlsx-ST2-Ab
Caption: Source Data
Genes (10): CD14, CD28, CD4, CD69, CD8A, FAS, IL3RA, KLRC1, NCAM1, NCR3
